Paper: PMC3823977
Source: Rummagene, which extracts columns of genes from supplementary tables. Genes are given as human symbols even where the study used another organism, and not in the table's order.

Column: pone.0078837.pdf-1-Name
Genes (8): CHD3, EXOSC9, HIPK2, KIF1B, SETX, TDG, TOPORS, UBC
